Source: Rummagene, which extracts columns of genes from supplementary tables. Genes are given as human symbols even where the study used another organism, and not in the table's order.

Genes (14): WNK1 ADCY6 TMEM209 MAML2 MGAM MUC4 NFE2L1 HADHB GAL UBE2C CTTN KLHL3 TSHZ2 ALG13
Column: mmc1.docx-1-Gene

Paper: PMC11566686
